Gene lists read by software from the paper's tables and supplementary files (Rummagene). Names were converted to human gene symbols, whatever the organism studied; row order is not kept.

Genes (6): AQP3 AQP5 AQP6 CD44 POU5F1 UCN3
Column: ADBI-10-e00371-s002.docx-0-SOX2

Genes (12): AQP3 AQP5 AQP6 CD44 CDH1 MAP1LC3A NANOG POU5F1 RPS18 SNAI1 SOX2 UCN3
Column: ADBI-10-e00371-s002.docx-1-Primer

Paper: PMC12798697
